Paper: PMC12570851
Gene lists read by software from the paper's tables and supplementary files (Rummagene). Names were converted to human gene symbols, whatever the organism studied; row order is not kept.

Column: 13287_2025_Article_4694.nxml-Table_1-Gene
Genes (8): FABP4, PPARG, COL2A1, CEBPA, RUNX2, ACAN, SPP1, SOX9
